Source: Rummagene, which extracts columns of genes from supplementary tables. Genes are given as human symbols even where the study used another organism, and not in the table's order.

Genes (8): CD4, IL4, IL17A, CD8A, IL22, IL10, TNFRSF18, IL9
Column: 204_2023_Article_3592.nxml--Antigen
Caption: cytokine secretion (1 µL every 500 µL of cell culture), for 5 h at **3**  Antibodies used to stain PBMC, their dilution, the channel used to acquire them at the flow cytometer, and the supplierSurface antibodiesGITRCD8CD4CD25Intracellular antibodiesIL-4IL-9IL-10IL-17AIL-22IFN-γFoxP3

Paper: PMC10567873
